Gene lists read by software from the paper's tables and supplementary files (Rummagene). Names were converted to human gene symbols, whatever the organism studied; row order is not kept.

Genes (11): CD8A, CD33, NCAM1, CD274, TIGIT, PDCD1LG2, CD4, CD19, PTPRC, HAVCR2, CTLA4
Column: 41375_2023_Article_1808.nxml--Marker
Caption: plates coated with 1 µg/mL anti-CD3 (BioLegend, Clone UCHT1) or control mIgG (BioLegend, Clone MOPC-**2**)  Antibodies used in this study for staining of patient samplesCD19CD45CD8CTLA-4PDL1CD33CD4PDL2CD56TIGITTIM3PD1CD3

Paper: PMC9991923
